Paper: PMC7122464
Source: Rummagene, which extracts columns of genes from supplementary tables. Genes are given as human symbols even where the study used another organism, and not in the table's order.

Column: 978-3-319-75474-1_Chapter_8.nxml--Other_names
Caption: HATL4, and HATL5. In addition, HATL2 and HATL3 have been described in rodents (Table **8.1**)  Tissue distribution and physiological functions of MASPs in human and mouseTMPRSS11DTMPRSS11ETMPRSS11A, DESC3, ECRG1DESC4TMPRSS11C, neurobinTMPRSS11FTMPRSS11BPRSS7TMPRSS1EpitheliasinTADG-12CAP2TMPRSS5MSPLMT-SP1, ST14, CAP3, PRSS14, epithinTMPRSS6TMPRSS7TMPRSS9TMPRSS10PRSS31PRSS8, CAP1PRSS21, ESP-1
Genes (14): TMPRSS6, CAP2, TMPRSS5, TMPRSS11B, TMPRSS13, TPSG1, CORIN, HPN, TMPRSS11D, TMPRSS9, TMPRSS11F, TMPRSS7, TMPRSS11E, TMPRSS15
